Gene lists read by software from the paper's tables and supplementary files (Rummagene). Names were converted to human gene symbols, whatever the organism studied; row order is not kept.

Genes (17): VTN, ACTN4, BOLA1, CTSG, NCK2, S100A11, MYL9, IDI1, AUH, APOA2, CDSN, H2AC4, TPSB2, SUN2, FLOT2, PRR33, RPS9
Column: JCSM-17-e70407-s001.docx-1-Gene

Paper: PMC13680048
